Source: Rummagene, which extracts columns of genes from supplementary tables. Genes are given as human symbols even where the study used another organism, and not in the table's order.

Genes (15): ACTB, ACTN4, CAPZB, CD2AP, DSTN, FLNA, FLNB, INF2, IQGAP1, MYH10, MYH9, MYL6, PDLIM1, SLC7A11, TLN1
Column: mmc1.xlsx-Supplementary_file_1-NCI60_The_sensitivity_of_NCI-60_cell_line_to_over_200_chemotherapy_drugs_and_the_correlation_between_its_expression_levels; mmc1.xlsx-Supplementary_file_2-GDSC_Correlation_between_disulfidptosis_related_genes_and_AUC_of_198_drugs

Paper: PMC11375144
